Source: Rummagene, which extracts columns of genes from supplementary tables. Genes are given as human symbols even where the study used another organism, and not in the table's order.

Genes (1361): ODF2L NAMPT CFAP184 FTH1 ZMYND8 SLC3A2 MT-ND3 TCTN1 MT-ND1 DUSP18 ITGB3BP COXFA4 DENND6B SOD1 RBP1 RPL19 BASP1 HTRA1 TMX4 TUBB6 EEF1A1 RPS24 RPL36 ARPC5 HSPA1A SERPINA6 LGALS1 PTPRF DNAAF11 GALNT3 DNAI1 CFAP210 CYB5R1 STOX1 CD46 STMND1 RPL34 C6orf118 NXNL2 SOCS3 UQCR10 SYNE1 IFITM2 CCDC28A HSPBP1 ATP6V1G1 S100A13 OCIAD2 CD164L2 C1R CCDC74B SPAG17 METTL27 KCNN3 SNTN MYC DYNLT5 C3 SPMIP6 EPCAM MLF1 UBE2H UBE2S FBXO32 SPARCL1 IFT81 CCDC80 PTRH1 NFKBIA ANK3 GTF2I HOXB7 MICAL3 CSRP2 NDUFB1 CFAP126 SBDS TIMP1 WFDC2 UBL5 AHI1 HNRNPK KTN1 H1-2 GADD45GIP1 C7orf57 ADI1 CFAP221 SYTL1 DTHD1 DLX5 TMBIM4 TALDO1 CFL1 ARL3 CBY1 PPP4R3A RPL9 RPL35 CIMIP2B FBXW9 PCM1 SLC34A2 PCDH7 LSM5 BUD23 SDCCAG8 PPID ID1 PPP1R14A ANXA2 ABL2 TRIM55 TBCA H2BC5 GIPC1 MOSPD1 TACSTD2 TEKT4 CITED4 MGST3 ROMO1 ATP5IF1 NR2F2 BHLHE41 TCEAL4 PAIP2 SH3YL1 SUN1 IDH2 RPGR FN1 ISLR ANTXR1 FAM216B VIM KRTCAP3 TRIM2 RAB36 CLMN COL4A1 CTSH DYNLT2B ANKRD66 CCDC180 CAPS2 WWC1 SPAG8 IGFBP1 SAT1 MZT2B CFAP65 ADAMTS9 IGFBP5 CNKSR3 VAPA B9D1 CCNA1 NARS1 TWIST1 VASN DRC8 HSPB8 MLLT1 DZIP3 EFHC1 CTSK CCNO NPC2 CNDP2 CYBA SERINC5 TACC2 CIMIP6 TMF1 EGR1 CD81 RBM47 ALDH1L1 IL6ST IFT43 TMC5 RGS22 HLA-DRA ATP5F1E PLPP2 DRC1 CCDC198 TMSB4X SERPINA1 NDUFB3 TUBB FAM107B PTMS PCBD1 H2AC6 RPS16 ENG NAA38 CROCC2 PRUNE2 SRSF5 RPL27 IFT38 ASRGL1 RNASET2 CIMAP3 LAPTM4A RPLP2 SCAMP4 UBXN11 RPLP0 CDH1 RAP1B TMEM107 RPL14 LRRC23 KDELR1 RPL23A PTGR1 PRDM1 IGFBP6 SPATA17 IQGAP2 AGBL2 KIF27 GTF2H5 ATP5MF ANKMY1 UGT2B17 PSMA4 CFAP95 VCAN CCDC74A RSPH4A ROPN1L CAPS NPM1 CD83 RPL41 AP1M2 CLTB CFAP43 CCDC30 PCNX4 RPL38 MCCC2 RNF8 MYL12A ANKRD37 RPS25 APOE RPS8 DYNC2H1 PPP1R9A ISG20 PRDX5 PTGES3 DNAI7 RPL13A RPL4 LRRC46 PSMA3 DRC3 CLDN3 SCGB2A1 SFTA2 HMGB2 NDUFC1 WNT4 RPL21 CLEC2B TSGA10 IL20RA SEC61A1 ANKUB1 YPEL5 TMEM101 RPL24 C12orf57 FAM227A MTHFD2L MARCKSL1 TOB1 RPS29 NUDT14 UBXN10 PRLR OXR1 MBP CDHR3 POLR2I CFAP100 GMPR TNRC6B FHAD1 MORN2 PMP22 IER2 SEMA5A TNFAIP3 SPATA6 NACA PLAGL1 LMO7 CFAP107 GET1 VPS35 RCAN3 KIF21A MRLN GADD45G EEF1B2 CTSC CYB561 AKAP14 C5orf15 PSMA5 MORN3 NWD1 CXCL14 MAP1LC3B HOXB5 PET100 CATSPERD RPL5 COTL1 CLMP CALR KRT19 TMEM123 PIH1D2 RRAD EPHX1 FDXR TEX9 ENAH TEKT1 LEFTY2 TPM3 TRIM44 SERPING1 ABHD11 CLDN4 KLHDC9 IFITM3 CC2D2A TRMT9B RPS12 MEAF6 DLEC1 FAU CPXM1 ENDOG SH3BGRL3 IGFBP4 ITGB1 INTS10 SERPINE1 CEP41 HINT1 PHLDA1 RPS13 SDC4 ERLN ATP5MG COL1A2 SLAIN2 ATP5F1D ZNF487 CCDC187 GABARAPL2 CCDC17 CALM2 SRP14 SPINT2 EFHD1 PLPP1 NIPSNAP2 CCT6A EHF MSX1 MYL12B RABAC1 SAMHD1 CHMP5 DKK1 DNAAF1 ST3GAL6 FUZ NEK1 DNAAF3 SFN NEDD9 SOX17 RGS2 WDR54 CYSTM1 MYLK3 HSP90AB1 SLFN5 C20orf96 TRMT112 RARRES2 HES6 HSPB1 CHGA C11orf97 MDM2 TAX1BP1 TEKT2 HSBP1 MYO6 H3-3A RUVBL2 IFI27 CIMIP1 LRTOMT MRPL57 EZR RBX1 METRN RNH1 LCA5L CFAP276 DGKH UBL3 UACA CCDC6 CFAP300 C18orf32 DNAH6 CFAP91 CCP110 SPTBN1 KIF9 AKAP13 SLC25A29 COA3 CD248 TKT IGF1 HOMER2 NNMT UGT2B7 CCDC81 GPNMB CFAP70 COL6A2 ADRA2C EFEMP2 CCDC146 PGR ACP1 ELOB DAZAP2 RRAS RPL26L1 DNAJA4 TMC4 COX6C CFAP36 BCO2 OGN RPL7A IFT57 RPL26 CEP70 C21orf58 GBP3 MORN5 CSPP1 B9D2 SLC25A36 NFKBIZ NTN4 FBXO15 CFAP263 PPP1R36 ALDH1A2 AKAP19 CD63 SGMS2 CWH43 CST3 SCOC CFLAR YWHAE TPM1 CARS1 GPRC5A SCP2 GCC2 TFF3 IRS2 MAPRE3 NPHP1 SRM NDUFA5 UCP2 ARC OSTC DNAI2 SPAG1 PLTP PRKAR1A NRXN3 GRN NEK10 MTX2 HAGH CCDC33 IFT27 DPY30 LCA5 AK9 BTG2 RASSF6 MOK SMIM26 ALDH1A1 DDX17 NDUFA1 SPCS1 ADGB PPP1R7 ZEB1 INTU EEF1D RPL10 HOATZ HMGN2 RPS27A UBA52 SELENOW CMTM6 LAMTOR5 CP RGS10 FILIP1L ANXA4 AGR2 MT-CO3 PMAIP1 SPATS2L PRDX3 FAM81B PPIB RPL30 RGCC RPL39 CIPC RPS23 RAB3IP IQUB BCAM RPS21 FRMD4B SSR3 HLA-DRB1 ECH1 MYL9 NPW CFD ADAMTS5 AQP3 HNRNPA1 FBN1 STX18 DNAI4 ACTG1 GDA CRIP2 COL6A3 TIMP2 AGTRAP TOGARAM2 CDH11 CCDC39 CD2AP PLIN2 SPAG6 JUNB IFT54 IFT80 CALU NDUFA11 PPOX MYADM PRRG4 CD47 P4HB CATIP MRPL40 FLNA C9orf72 MYDGF SCPEP1 PFDN6 ERICH3 PPP1R15A ADAMTS1 RPS27L SPEF2 HGD WDR49 MICOS10 GRAMD1C ANKRD29 COL3A1 WDR93 RABL2A NEK11 NDUFC2 CCDC191 POR RSPH9 MFGE8 ELF3 MICOS13 NUP62CL CTSS SPATA18 NUDC RPL6 CRISPLD2 SERTAD1 PDGFRA EID1 TSPAN3 PIERCE2 GCLM COL1A1 KLF4 RPL27A LYRM2 KIAA0232 INSR SPARC HMGB1 BBX JAG1 ITGB4 BLCAP CFAP52 RAB25 HSPE1 SFRP1 RHEB PSENEN MIF ID3 AGR3 IFT46 CALM1 ZMYND10 DNAJC15 CITED2 RPL37 ATP2A2 RPSA HIPK3 ARLN CIMAP1B LRG1 CAT SLIRP CFAP298 PIM1 PAPOLA CLIC4 RORB TMEM232 CD44 CLTA CXCL8 F11R CCDC24 PIR NDUFA8 TSPAN6 MED25 HMGCR FOLR1 OSR2 CALD1 C6orf52 ODAD2 MYCBP GPX3 PRRX1 SLC23A1 SPPL2A DCN RPL28 COL15A1 TWIST2 SPP1 COX6B1 ARF4 EDN1 DDX24 MGLL ZYX AKNA GSTA3 SYAP1 TM9SF2 CFAP69 LRPAP1 DRAM2 OMG THBS1 RPL23 UQCRQ LBH ATP5MK CFAP73 PLXNB2 ERH CRYZ CFAP47 DRC2 LUM UQCRH PARD6B QPRT CHCHD5 TGM2 DYNLRB2 RPL7 HSPA6 SLC25A6 MORF4L1 TPM4 NICOL1 SKP1 APOC1 ANAPC16 RIMKLB SLC25A4 LTBP4 OST4 UBAC1 TMEM68 TRIP13 MYL6 CAVIN3 TGFB1I1 ATP5ME SEM1 RFX3 CXADR NEK5 RAB13 DRC4 SMDT1 PPIL6 IQCK CCDC69 RPS6 AHCYL1 EIF3H MED31 POU2AF1 EEF2 CYP4B1 FOSB GAS1 IFT88 DCDC2 CIBAR2 PDCD6IP CSTB S100A6 RPS20 ATP5MJ CLU N4BP2L2 RNASEK TMEM59 SDC2 RPLP1 FABP6 MXRA8 ITGB8 STX2 NDUFB4 MUC1 LMCD1 PDIA6 S100A16 NR4A1 GGCT MYEF2 ERICH5 AKAP12 DALRD3 CPEB4 GSTK1 POLR2L C1S RPA3 JUND TSNAXIP1 SPEF1 DPCD MMP2 PRDX1 CFAP251 DNAJB13 SELENOP PRR13 TUSC3 IFT74 SLC25A35 SRGAP3 MRPS9 NET1 RIBC1 GADD45A CIB1 FUCA1 DNAH7 IK EIF3E DYNLRB1 FBLN2 SERPINF1 DNAI3 NOP10 RPL18A UQCR11 LRRC75A IFT25 GJA1 CDKN1A MS4A8 RPL37A ARMC3 RPS11 TSPAN1 ACTA2 ST13 EVI5 DNPH1 HMGN1 TMEM37 EIF4A3 SPATA33 KCNE1 PNRC1 DRC11 RALGDS FCGRT NDUFAB1 TIMP3 LDHA TPT1 PDK4 NQO1 CEP162 CTXN1 PROM1 AP2M1 EYA2 MARCKS SLFN13 RIBC2 ZCRB1 CNTN3 ZNF664 NME7 COX7C UBE2D2 DYDC2 LAMC2 EIF3G CHURC1 PLAAT4 TMEM231 YWHAH RPS15 ADIRF DSP ANXA1 OSBPL11 C11orf96 CFAP45 PFN1 SERPINB1 PFN2 IFT172 DNAAF6 LRWD1 MORN1 JUN CFAP119 DNAH5 IGF2BP2 HNRNPA3 CD74 CFAP144 PNKD NDUFA2 VWA3A LAP3 RAB31 RPS7 KANK2 SPON2 GLIS3 EFCAB12 PKP2 RPS18 DNAH12 XBP1 TTC21B HLA-A SEC11A RBM38 TBX3 UBB MAF RPS2 TCEAL7 KRT18 CHST6 ACYP1 CEP290 HSPD1 SSR2 PDPN RUVBL1 HINT2 FUS WDR38 BBOF1 CKB CETN2 CTSB MMP11 MUC13 LMNA DNAJC10 RPS28 RPL13 HSPB6 DYNLT4 SLC25A24 SYPL1 OCEL1 CHMP2A FXR1 DNAH9 IGFBP2 ABLIM1 DYNC2I2 BTF3 IRF6 SDHC COL5A1 CFAP299 COX7B SELENOM COX7A2 GOLM1 DMKN FAM174A MT-ND5 MAP3K19 CAST SYNE2 GNG5 GDF15 COQ4 COBL MCL1 CRYAB LSM4 CAVIN1 CNN1 OSCP1 RAB11FIP1 SRI BEX3 CFAP77 INAFM1 DNAH10 EVA1B COPRS ST6GALNAC1 APCDD1 CD9 ANAPC5 LLGL2 PCCA TRIB1 TPPP3 C1orf87 IFT22 TXN KDELR2 ENKUR RPL32 PXDN SARAF AXL MGP CEP83 MT-ND4L DZIP1L AFDN BTG1 BMPR1B ATP6V1D C11orf58 PTP4A1 STAU1 ENPP4 SSR4 CCDC78 FERMT2 CABCOCO1 LRRIQ1 PEBP1 EMP3 SPACA9 NBL1 FOXJ1 SPAG16 LRRC71 CFDP1 HSPA1B YBX1 RPL29 TUBB4B RP1 MXRA7 AIG1 ERP27 GSTP1 PRSS23 CSTPP1 PAX8 P4HTM OMA1 BSG SFRP4 PTGDS MTCH1 DUSP1 FAM229B WDR45B GLYR1 MDH1B SUMO1 SLC44A4 CUX1 SINHCAF DNALI1 C19orf33 CFAP53 MRPL20 EIF5A FTL RBBP8 MPPED2 GEM ZFP36L2 FRMPD2 PCOLCE ERGIC3 APOD PLXNB1 NDUFA7 AKAP9 LY6E RPL36A STRBP MGMT TTLL10 TMEM190 ZNF33A ATXN7L3B FAIM COX5B DYNC2I1 ATP1B1 BANF1 RPL3 SOD2 DAPP1 CD151 FANK1 IRX3 SMIM19 CFAP90 PARP14 TWF1 DNAAF4 RPL22 CEP126 PRR29 HMGN3 ACTB CCDC170 ZBBX RSPH1 RND3 RHPN2 MSI2 NOP53 PKM HSPH1 MRPL42 MT-ND4 COX8A CCDC71L CALML4 DYNLT1 MNS1 TNFAIP2 MFAP4 DYNLL1 DRC12 RPL15 CCN1 CFAP54 TTLL9 MMP7 ODAD4 IFTAP C1QTNF6 SSB ARID5B PYCR2 HNRNPF FBXO21 LIAT1 NDUFV2 CENPM CLDN7 RPS6KA5 UPF3A CYB5A EFEMP1 GON7 PTN CNTRL CCDC186 S100A10 NUPR1 SMIM14 LZTFL1 MDK CLGN UFC1 ATP6V0E1 GLIPR1 ARHGAP18 MT-CO2 VWA3B FSD1L MRPS33 AK7 RIIAD1 SAXO2 MRPL33 SMIM22 AZIN1 TMBIM6 ALDH3B1 DNAL1 RPGRIP1L C12orf75 RPS10 FXYD3 CERKL MAPK10 RPL8 CADM1 SCGB1D4 TUBGCP2 RBBP6 LRP11 TAGLN PACRG VDAC3 RSPH3 FKBP1A IFT56 STOML3 EFCAB10 SAP18 THY1 NDUFA3 ATP1A1 DCDC1 CCDC85B HSPA8 WTAP TPM2 MANF AHSA1 MDH1 RPS27 PIERCE1 CFAP44 GABARAPL1 AEBP1 HOXB6 CCDC34 KRT8 CCDC88C SRP9 RPS3 SORBS2 DDR1 ANXA7 SELENOH ARPC3 BLOC1S1 RPL10A PABPC1 MMP14 JPT2 SMC2 PPP4R3B MECOM EFHB SQLE EIF3F PLSCR1 HIPK1 PLEKHS1 RILPL2 CDS1 DNAH11 MIA2 NHERF1 GNLY RHOU SMTN MGST2 PAEP CEP43 PPP1CB KAZN FOXO1 COX17 HYDIN RPS14 CRIP1 CRYBG3 CDHR4 PDLIM2 MAP9 ANAPC4 PPP1R16A TSTD1 PPP1R14B EMP1 ADISSP VAMP8 SERPINH1 CFAP206 RPL11 AKR1C3 VMP1 CSRP1 SPA17 G0S2 ATP5MC2 PPP1R42 CRACDL S100A4 NDUFB2 MUC16 LCN2 CFAP57 OFD1 DDAH1 SHROOM3 MT-ND2 SPTSSA DYNC2LI1 KIF3A IGFBP7 RFX2 DNAH3 CCND1 EFHC2 HSP90AA1 RACK1 EMILIN2 LRRFIP1 RRM2B IGFBP3 CFAP157 GPBP1 TMEM45A NME5 ACTN4 OAZ1 CAV1 EIF1 SSBP4 RPL35A TTC29 TP73 OCIAD1 F3 CCDC40 COL6A1 CFAP96 SCGB1D2 LDLRAD1 CAPSL RPL12 ID2 CFAP46 VPS13C UBXN4 ANXA11 CDKN1C ODAD1 PMEPA1 MAPK15 DNAL4 RPS15A ZFP36 CTNNA1 CRISPLD1 HDGF GYPC KLF5 STK33 PERP CEBPB RAMP1 RPS4X TMEM14B NDUFB5 CPM EIF3M TUBA4B COL4A2 CD24 RASGRP2 FBLN1 NID1 TMEM67 FOS RPL18 PLAT DRC10 BIRC3 PIGR COX6A1 KIF2A
Column: 41467_2026_74593_MOESM4_ESM.xlsx-S_Data_2-Marker_lists_from_endometriosis-related_publications

Genes (715): PSAP RPL5 RPS25 GPX4 APOD SLC34A2 SLC44A1 SLC30A1 GCNT3 EIF3M HBA1 GBP2 LRPAP1 NDUFB2 HNRNPA1 KIF12 JPT2 RPL9 ATP5IF1 PAWR RPL26 MT1M MRPS2 APOE GRAMD2B PAX8 NAP1L1 ERBB3 TAGLN MBTPS1 RPL31 MZT2B ARPC3 FTL RPS11 DYNLRB1 ULK4 RPLP1 EIF3F MUC16 SLC30A2 LGMN DLG5 VPS13C SOD2 VAMP8 MCL1 DEFB1 CLU NABP1 FLNB CCDC85B PLLP IER3 EDNRB ZC3HAV1 SPARC PDZK1IP1 CDH1 COX20 ELAPOR1 MUC15 IGFBP5 RRAD ATP2C2 ADRA2C SEC14L1 RPL34 MT-ND3 RPS23 TCF4 MPZL2 DEGS1 PTBP3 TMC5 NFKBIA C1S MT-ND4 RORB GMNN RPS29 GADD45G RNF19A UQCR10 UQCRB C3 PAEP EDN1 DDX52 TPM1 COL6A2 LYPLA1 HTRA1 ALDH1A1 WWC1 MAP3K5 NID1 ZBTB20 GAS1 PLAT MYL6 AQP3 SLC35F5 AP1M2 RPS4X LAPTM4B FXYD3 RPL10 S100A13 TPT1 MIF CLDN3 SELENOM FSTL1 IGFBP6 ACSL4 RPL13 MDK C4BPA EIF1B COMMD6 RPS27 STC1 MXRA8 PFDN5 ADGRF1 ATP11A RPL30 MGST2 NNMT RPS12 PPP1R15A TRAM1 ARHGAP29 FERMT2 MYOF MT1E SPP1 RPS7 THBS1 RACK1 SLC25A6 RPL15 DST ADISSP ETS2 ABHD11 MSX1 MT-ND2 JUN EHF PPP1CA CLDN7 ZNF518A GADD45A ARL6IP1 GTF2I HSP90B1 FOS ZBTB10 UQCRQ RPLP0 HOOK1 KRT8 DLGAP1 PDK4 JUP SAT1 RPS9 RPS16 CFD TOB1 MICOS13 HNMT APOC1 SLPI EIF3E SECISBP2L RPL28 SLC40A1 PRKX NUPR1 HLA-B B4GALNT3 CCN1 CTSD DSP AHNAK OAZ1 UBE2H S100A4 LEPROT IGFBP3 EEF1D C1QTNF6 C19orf33 VEGFA LIF CYBA MICOS10 DCN ANG PCDH17 TJP1 DCTPP1 SLC44A4 SPON2 SHTN1 LAMA5 C12orf75 RPL12 RPL29 TBX3 PRLR CALU TPD52L1 KRT18 ARSD DYNLT3 ARG2 RPL27A SYNE2 DNAJC10 RASD1 SERPINF1 SERTAD1 USP47 TCIM MFAP4 PCBD1 EMP1 CEBPB RPS3A EPS8 VMP1 TMPRSS4 AXL CRISP3 C2CD4B ASAH1 RPL18 PPP2R5A IL6ST COX5B WFDC2 TSPAN12 DCPS VASN HOXB5 SLC3A1 IMPA2 WEE1 VIM CCDC71L BTG2 ATP6V1A FXYD2 DOCK5 KRT7 TACSTD2 RPS19 CRYAB RPL37A IER2 MMP2 LGALS1 TIMP2 RPL24 GEM RPL3 TMEM50A TSC22D1 RANBP2 RPL6 GABARAP NBL1 ASRGL1 DDR1 RARRES2 CD2AP SRI IFITM2 NIBAN2 FLNA TSPAN15 ADAMTS5 GPX3 FBN1 CD9 NT5E SERINC2 HOXB6 RPL35A PRSS23 CDKN1C TUBA1A TLE5 TUG1 PAPSS1 KIAA1217 KLF5 EGR1 PRRG4 RAMP1 PTMS CD81 CLDN10 RPS2 CXCL2 TCEAL9 RPL18A RNASEK ATP5MK CCN2 IGFBP1 PDLIM2 CANX TPD52 ATP5F1E SLC1A1 PLPP2 DDT CDK2AP2 TGM2 RPL8 MUC1 RPL36A RHEX SEC11C RNASET2 CYB5B FAM177A1 IGFBP4 PMP22 UBA52 MAL2 GALNT4 IRX3 TM9SF3 LIMS1 TSPAN8 EEF1G MAP7 SFN SEPTIN7 HELZ SCGB2A1 JPT1 C1R PTMA TM4SF1 F3 GNAS MGST1 TGIF1 EEF1B2 RND3 S100A10 DAPK1 H2AC6 CTSK CAV1 SERPINH1 CIAO2B ACTA2 TGFB1I1 LMNA CSRP1 CAPS NDUFV2 SPINT1 ID1 CCDC80 ITGB8 TMED2 RBP1 C2CD4A NOP53 LDHA RPL37 DNAJC15 SLC22A5 ISG20 EFNA1 PNRC1 NDUFA13 HNF1B GPRC5C PDLIM1 TMEM141 SRD5A3 ENO1 KLF6 DYNLT1 UPK1B SLC18A2 BKGD MT-CYB TMEM101 SFRP4 ISLR CLMP DHRS3 LMO7 ST13 PRXL2A COX6A1 PLAAT4 COX6C CAPZA2 RPLP2 PABPC1 GPR160 RPS27A OGN SLC15A4 HINT1 AEBP1 CD55 HLA-A PPP1R14A EFEMP2 RPS18 RPS13 MET UQCR11 MT-CO3 EZR SHROOM3 GRN CLEC2B PLEKHA1 NPM1 CD46 PLIN2 AGR2 MT-CO1 ANXA4 CLEC4E CD248 DERA RPS28 RPL41 SDC4 F11R PLAAT3 DNAJB1 CD24 TSTD1 TIMP3 HSP90AB1 PRDM1 AGPAT5 YBX1 ITM2B RESF1 ANXA5 HMGCR KTN1 RPL32 NAA50 SCNN1A MECOM HES1 RPL10A CPXM1 PTGDS CTSA AHCYL1 OGA RPL21 SLC7A2 LY6E WLS PERP COL6A1 TSPO PALLD PIGR MT1H RAB11FIP1 RPL27 AFDN C11orf96 RASEF NACA IGF1 BACE2 AKAP12 SOX17 RPS8 MYL9 LUM TMEM92 AKAP19 GSN THY1 RHPN2 TOMM6 CPEB4 APCDD1 EVA1B NPC2 TC2N PRUNE2 TXNIP SELENOP DUSP23 LAMB3 LTBP4 CSTB RETREG1 DNAJA1 USP53 BTG1 ABCC3 TMSB4X COL6A3 SINHCAF ATP1A1 YWHAZ TALDO1 DKK1 MARCKS MPC2 MITF IDO1 ICA1 CAVIN1 RPS10 TMEM245 MT2A RPL23 ATP6V0E1 COA3 HIF1A DEPTOR MT1G SEPTIN2 SERPINE1 DLX5 G0S2 BASP1 HOXB7 KRT19 DEPP1 RPS3 COL3A1 RPS20 WNT4 ARC RPS15A GSTP1 S100A1 MMP7 SFRP1 COL1A2 TCEAL4 CRIP1 SYNGR2 RPSA H2AZ1 RPL7A RIMKLB SOCS3 APLP2 CLDN4 RPL35 LGR4 CD36 RPS6 CTNNA1 GABRP FTH1 FAM3C TCN1 C18orf32 PDLIM4 SERINC5 RPS15 NME2 RPL11 RPL19 DUSP6 MFGE8 RNF144B RPS14 MT1X IFITM3 TIMP1 INAFM1 CRISPLD2 PTN AIMP1 MT-ND5 IL1R1 CMTM6 ACTG1 MXRA7 ORMDL2 ELF3 MT-CO2 COL15A1 SMIM22 RPN1 JUNB MYADM CTSL PCOLCE LEFTY2 RAP1B TSPAN1 GTF3C6 RPL36 COMP RPL38 ID4 SEPHS2 SDCBP2 EEF2 TMBIM6 RBM47 ACTB SLC6A6 RPL23A IGFBP2 TMC4 RPL4 BICD1 SPARCL1 ACSL5 CYB5A CAPRIN1 LLGL2 FOSB ZMYND8 UCP2 ZFHX3 OSR2 TNFAIP3 RNASE4 EEF1A1 MGP TXN PLPP1 FILIP1 RPL14 PFKL CNDP2 DPP4 CXCL14 EPCAM MT1F S100A11 TUBB MAOA CP GAPDH GDF15 RPS24 RPS5 PKDCC EMP3 RPL39 ATP6V0C CHMP2A PLCB4 CALD1 GYPC TPM2 ZEB1 BTF3 CDYL2 JUND LRATD2 COL1A1 RPL22 SESTD1 RPS6KA5 EFEMP1 MRPS6 TWIST2 FCGRT ADRA2A CDC42SE2 HBA2 HM13 SPINT2 KRTCAP2 NDUFA7 ANTXR1 TPM4 TPM3 FAU MMP11 EIF1 ADIRF SEC62 SH3YL1 BEX3 IL20RA FN1 TNFSF10 ALCAM SLC26A2 PHYHIPL SLC15A1 CMPK1 HBB GPNMB LCN2 RPL7 SGK1 MT-ATP6 MYO6
Column: 41467_2026_74593_MOESM4_ESM.xlsx-S_Data_2-Unnamed_1

Genes (833): PIM1 DPY30 PCNP TRIB1 SERPINF1 SNRPG CEBPB CD248 SRSF5 CD44 CRIP1 MMP11 RPL14 ESD APOD RPLP0 CST3 RPS29 SUMO1 SPARC SMIM30 TMEM258 PDLIM2 NDUFV2 UQCRC2 RPL39 MSX1 MT-CO3 KRTCAP2 SEC61G PSMB3 CSRNP1 GADD45G JUNB SRP14 PLK3 NDUFA3 SSBP1 PRSS23 SCGB1D2 SNRPC MAF TPM2 POMP HERPUD1 LIPA NME2 DEFB1 ELOB RPL21 ELP3 CD63 VAMP8 MT-ND3 TNFAIP2 SFPQ PFN1 C1R COX8A FTH1 TIMP3 IGFBP6 CNN1 SCGB1D4 KLF6 DST H3-3A NID1 REL MEAF6 COL4A1 EIF4A2 NBL1 RPS15 ENO1 CTSH SVIP SMTN NDUFB3 HDDC2 RPS20 MGP PTGDS MAP2K3 MT-ATP6 BRK1 GOLGA4 GNAI2 MGST2 SUCLG2 RARRES2 HNRNPA1 PSME2 TNFRSF12A GAS1 ATP6V1G1 RPL23A IL6ST MFGE8 COX6C ADRA2C LDHB GEM RBX1 JUN EFEMP2 CXCL14 IFITM3 UBL5 ELF3 EEF1A1 VMP1 S100A11 GPRC5A COPS9 ITGB8 OST4 INSR RAB25 STX18 IGFBP2 TBX3 S100A13 HTRA1 GBP1 ERGIC3 NDRG2 DKK1 CUX1 TMEM165 POLR2K TALDO1 SRRM2 MXRA7 SRP9 CHMP2A PA2G4 SLC5A3 NECTIN2 P4HB PLAGL1 TIMP2 RPS23 VIM UQCRB SARAF RPS25 CKB SLPI FERMT2 HBB GAPDH MDK LSM7 TRH ANAPC16 KANK2 ATP5F1D NDUFA12 COPE ST13 AMD1 FBXO32 RTN4 CLTB RPL11 RBP1 EIF1 RPS10 COXFA4 CCN1 MORF4L1 WFDC2 CAPS ENG TLE5 ANAPC11 IER2 EMP3 MT-CO2 UBE2S SPINT2 NDUFS6 RPL15 PRDX1 NME1 WSB1 MMP2 APRT HNRNPU MT-ND4L DMAC1 GSTK1 RPL26 CLTA THY1 IER3 PSMA1 LSM3 COL6A2 HINT1 MT-ND1 PEBP1 SERPINA1 CALD1 CYB5A PHLDA1 KIF5B PSMA2 TSC22D1 TSPAN1 CD74 CLNS1A ATP5F1B NDUFB8 ZFP36L2 TIMM8B AKR1A1 SDHC S100A4 NTPCR SKP1 CRYAB PTMS RPL28 COX7B IGFBP1 PARK7 RSL24D1 RPL37A PRDX3 UQCR11 SLC25A5 SYPL1 EFHD1 DPYSL2 PRR13 APLP2 ULK4 NDUFB2 DCN AGR2 AHNAK SFRP1 C11orf96 PSMA4 CTNNB1 DDX17 YWHAE CTSL RPS26 SOCS3 ELAPOR1 TUBB SLC40A1 COL3A1 CD55 ATP5F1E ATP5IF1 HIC1 FBLN5 HNRNPK FXYD3 BRI3 TKT UQCR10 AKAP12 CIRBP MMP14 SLC6A8 RNASEK ATF3 SF3B6 SUB1 PIN4 TMSB10 PNRC1 PAEP RAB11A RHOB KLF9 ARPC2 GTF3C6 JUND RPL27A NAMPT CREB3L4 NR4A1 RBBP4 SEMA5A NDUFC2 ACTG1 BUD23 PRDM1 RARRES1 SLX9 CCDC85B PMP22 COX7C XRCC6 CD24 ATP5PB EIF3E CTSK RPL13A SELENOM FN1 CTSC CCN2 ARL3 GUK1 DYNLT1 NDUFA7 TMEM230 APOC1 RPL41 APOE LY6E TGFB1I1 SNX3 ATP5MC2 SNRPD1 HSPB6 MECOM CXCL8 RPL12 TPM4 MAP1B PLPP2 TXNDC17 SDHAF3 CXCL2 CALM2 SAP18 SELENOH SPAG9 ADM LAMTOR5 MYL6B RPL4 S100A6 ATP5MK SMIM22 SLIRP MICOS10 ERRFI1 XBP1 SERPING1 RPL7 TMA7 RRAD BASP1 ADISSP ACTN1 NDUFB4 COX4I1 MRPL14 ADAMTS9 EDF1 BEX3 SRSF3 ZFAND5 PIM3 COPZ1 PHYHD1 PTTG1IP LAMTOR4 EIF5 RPL35 NR2F2 CLEC2B RRBP1 CENPX UQCRQ ANKRD11 SFRP4 MAP1LC3A TRMT112 CAV1 TNFAIP3 SDC2 COL15A1 CHCHD10 AGTR2 PRAME ARGLU1 NDUFC1 ALDH1A1 RPL31 CNDP2 CCNL1 EIF3F RPL36 EIF5A HSPH1 COX7A2 ARID5B EPB41L2 RPS15A SPCS1 TUBB6 ATP5MC3 UFC1 RORB ADH5 LSM5 BANF1 GJA1 RGCC COL5A1 RBBP6 ETS2 MRPL33 SUCLG1 IGF1 ANXA5 PLPP1 GLIPR1 PAIP2 RAC1 C19orf33 RPL6 FOSB KRT10 ASL CITED2 RND3 CPM COL4A2 MAFF ZBTB20 HIGD2A RPL36A KLK11 CAVIN1 BTG3 MT-CO1 HBA2 LIMS1 DEPP1 MRPL13 LUM RASD1 TLN1 NEDD8 WDR83OS MRPL52 GADD45B APCDD1 NFKBIA RASGRP2 SH3YL1 CD9 PGLS VCL SNRPD2 CCNI PPP1R14B COX14 BTG1 UQCRH RAB31 HNRNPH1 MARCKS RYBP ZEB1 STMN1 HMGN3 ACTN4 LMCD1 PDPN HSPA1A SORD COL6A1 SAMM50 GNAS ARPC3 EIF4G2 HAND2 EIF3K TMEM101 SAT1 ZYX PAPOLA ITGB1 SOD1 POLR2G GSTP1 MMP26 OCIAD2 MANF RPS3A MFAP4 UCP2 JMJD1C TWIST2 TOMM7 CDKN1C CAST SNU13 SERF2 PCBD1 CLU COX6A1 SRM CCDC80 RPL22 EMILIN2 C1S NPM1 DUSP1 ATP5PD NOP10 RPL3 IRS2 NFIL3 COX6B1 GPNMB DMKN RPL23 WASF2 SLC25A6 EIF4A3 RAN RAP1B RPS21 NDUFA5 FUS PDIA3 CYCS ATP5MJ RPL10A ID4 COL1A2 ABL2 MED24 TAGLN SNRPB2 TXN IRF1 CPXM1 MMP7 RPS4X NNMT NDUFA2 F3 MXRA8 SQSTM1 AKAP13 WNT4 KRT18 ACTA2 FDPS SOX17 SCP2 RPS27 RPL17 PDGFRA PKM TPD52L1 AEBP1 RBM3 IER5L OSR2 YBX3 RPS7 TRAPPC1 KDM6B LMNA RHEB SERPINA5 CAPZA2 FDFT1 NFKBIZ CNBP SEM1 MPZL2 ISLR S100A10 SDCBP NDUFA11 PLAT LEFTY2 ATP5MC1 SUMO2 SDHA RPS2 CALU TMEM37 PPDPF ATP5F1A IGFBP7 HSBP1 FBN1 PPIA ANAPC4 RPS8 MCL1 EIF2S2 ATP5F1C EVA1B MT-ND2 SCOC RPL35A PDCD6 SLC2A1 ID2 CCDC71L ZFP36L1 PAPSS1 PDCD4 SERPINH1 KMO NUPR1 WTAP REV3L MT2A ANTXR1 GYPC MRPS24 UBB RPS6 C1QTNF6 COL1A1 RPL34 MIF B2M PKIG IGFBP4 EGR1 FOXO1 THBS1 ATP5PO LITAF HBA1 RPS17 MDH2 SPHK1 SDF2L1 SCGB2A1 TCF4 WDR77 INAFM1 SERTAD1 AP1M2 RAMP1 CHCHD2 BTF3 SCAND1 ERP29 NDUFA13 PMEPA1 EEF2 MTDH MT-CYB CFD ABRACL NHP2 RPL13 OVGP1 TPT1 PTGR1 VASN TFPI EIF3H GADD45A PPA1 RPL38 NDUFB6 MAP1LC3B MT-ND4 SRARP PLIN2 MT-ND5 ROMO1 DNAJC10 COX5B TPST1 ERN1 FSTL1 EMP1 SERP1 OGN CKS2 PSME1 ZFP36 SNRPN PTGES3 TGM2 PGK1 PXDN GTF2H5 RPL5 FLNA EIF3L PPP1R15A ECHS1 AXL MYADM CLIC4 MYDGF GPX3 NOP53 ID3 NPW ARC ATP5ME TUBA1A SRRM1 NDUFB1 HNRNPC NDUFS5 FOS ECI2 PGR FOSL2 TSTD1 MZT2B CEBPD TRIOBP FILIP1L TRIR MAP3K8 EIF3D RPS27A LRP1 ITM2B CLMP PDLIM4 ASRGL1 NDUFB9 RBBP7 ADAMTS5 UGDH TRAPPC6A ADAMTS1 SLC3A2 SPSB1 ECH1 LRRC75A CMTM6 C3 TMEM256 NDUFB7 PTN LRPAP1 PRLR SYNE1 OAZ1 HSPE1 GGCT KRT8 MT1E TAX1BP1 C9orf152 NDUFA1 LTBP4 MYL9 COX17 SERINC2 PET100 CTSB SPON2 PPA2 SERPINE1 KLF4 TBCA ATP5MF HNRNPH2 SPDEF DNAJA1 CD59 DYNC1I2 PRDX2 ATP5PF RPLP2 COMMD6 SERBP1 CADM1 LGALS1 KDELR2 TUBA1B ATP13A3 RABAC1 HSPA5 HMGB1 ALDH1A2 TGIF1 APEX1 LAMTOR2 CAVIN3 SOD2 ATP5MG CD81 MTCH1 RPL27 SNRPF EFEMP1 RRAS LGALS3 IGFBP3 SNRPE FTL YBX1 CNPY2 MYL12B TPM1 RPS27L HMGN2 RCN1 CRISPLD2 CD164 C12orf57 ERH GABARAPL1 CDH11 FBLN2 FBLN1 TPI1 TIMP1 RPS28 PPP1R14A HNRNPA2B1 ANXA4 DLX5 IGFBP5 TWIST1 GNLY PALLD SPARCL1 COL6A3 EIF1B PCOLCE
Column: 41467_2026_74593_MOESM4_ESM.xlsx-S_Data_2-Unnamed_2

Paper: PMC13483867 (part 1 of 2)
